Paper: PMC10803796 (part 2 of 2)
Source: Rummagene, which extracts columns of genes from supplementary tables. Genes are given as human symbols even where the study used another organism, and not in the table's order.

Column: 41467_2024_44969_MOESM7_ESM.xlsx-Sheet1-Unnamed_6
Genes (293): H4C3, HAND1, CENPF, NEFH, S100A11, CD320, FTL, NQO1, ECHS1, CD81, GABARAPL1, PGF, TPX2, KRT19, CDK1, IFITM1, SGK1, OVOL1, RPL8, BZW2, H1-3, KLF4, SENP2, SLC1A3, CRIPTO, LAPTM4B, ARID3A, NDUFAB1, APOC1, CGA, PA2G4, DPPA5, VGLL1, ALPG, CDC42, MT1G, SAMHD1, MT1H, MAD2L2, CALD1, SH3BP5, CTSV, TAGLN2, MIF, NDUFA12, HSPD1, S100A10, GADD45G, GYPC, SRM, RPL12, BASP1, HMOX1, SPTLC2, SCGB3A2, IGFBP2, CYCS, ASS1, FGF4, SERPINF1, KRT18, CKS2, TUBB2B, RHOU, CYBA, NUCB1, AKAP1, HSD17B1, RAP2B, ODC1, PCLAF, EGLN3, CD48, ABCG2, MACROH2A1, MARCKS, PDCL3, LGALS1, RNF187, CDKN1C, NMU, UTF1, LGALS3, AKAP12, BNIP3, RFLNB, TPI1, HSPB1, CBR1, GPRC5A, LARP6, CCNB1, CTSL, ASRGL1, MT-ATP6, GSTO1, ISOC2, CYP19A1, MCL1, ECT2, MT1F, TNNT1, NQO2, CENPA, NLRP2, GPX2, FAM151A, SP6, S100P, APELA, ZNF729, PAPOLA, REST, GDF3, NR2F2, SELENOP, PDPN, S100A16, YWHAH, ITM2C, KIF20A, MGST3, EIF4EBP1, WDHD1, CCNA2, CTNNB1, ASPM, OAT, FOXH1, XAGE2, C12orf57, KHDC1L, RIF1, EMP2, GTSE1, GREM2, TUBB4A, NUCKS1, MKI67, TREM1, VSIG10, WARS1, PTMS, APOE, KPNA2, PPM1B, TINAGL1, PARP1, HMMR, PRR13, PLK1, NUCB2, SLC25A4, H2AZ1, SLC7A2, RABAC1, HAPLN1, DLGAP5, AGL, KNSTRN, IL32, SLC66A3, UGP2, IFI16, CCNE1, NET1, TPM4, FST, ENO1, UQCRH, ANXA3, DNMT3L, DDIT3, FUCA1, MSX2, TUBB2A, CDA, S100A6, DNAJC15, MSH6, UACA, PTN, PLAAT3, MPP1, PLPP1, KIF23, LBR, TBCD, ACTB, HSPA5, TPM1, MT1M, HSD3B1, FTH1, KHDC3L, NASP, BIRC5, TOP2A, OLAH, H1-1, PNPT1, NRDC, LDHA, DUT, ABCA1, MDK, PRDX1, RASGRP2, LDHB, GNPNAT1, TUBA1B, CLDN4, HPGD, TOMM40, ATG3, GAL, NUCLEOLIN, CDKN3, H1-5, SLC2A3, HSP90B1, GLRX, HMGB1, BICD1, SH2D4A, MPZL1, MT2A, MYBL2, UBE2S, MT1E, SLC7A8, PMAIP1, MCM10, GATA2, ENO2, CD24, LYN, ATF7IP2, HMGCS1, IRX2, GATA3, ARL6IP1, TDRP, CCKBR, CALM2, CBLB, UBE2C, CEBPD, CDC20, NDUFC2, SOX2, OLR1, NODAL, SERINC5, TCEAL9, KRT8, MT1X, ATAD3B, ILRUN, DNMT1, PYCARD, AHNAK, CITED4, TBC1D23, NANOG, TET2, PTTG1, HMGB3, FABP5, LGALS16, CDX1, POU5F1, MRPS23, C19orf85, CEBPZ, EIF3K, DPPA3, TCEA1, EZR, RHOC, RRAD, MUC15, RPS18, GATA6, AK4, YIPF4, RESF1, FOS, USP28, PALM2AKAP2, KIF2C, CCNF, S100A13

Column: 41467_2024_44969_MOESM9_ESM.xlsx-GeneSets-Supplementary_Table_4
Genes (30): ERVMER34-1, STS, MED12L, S1PR2, NET1, AIF1L, REEP1, CTSC, MPZL1, CTNNB1, GRAMD2A, TACC1, SLC2A3, SKP2, DLX6, PEG10, HIF1A, PAPOLA, NRP1, GJA5, NR6A1, SLC29A1, SLC16A1, CCKBR, MAGED1, CCND3, RP2, IVNS1ABP, LCP1, GREM2

Column: 41467_2024_44969_MOESM9_ESM.xlsx-GeneSets-Unnamed_1
Genes (213): RAB9A, ERVFRD-1, PDLIM2, UBAP1, LMAN1, KIAA0040, KYNU, ADAMTS1, ECM1, KRT80, CALR, RIPOR2, DCAF12, SELENOS, VSIR, HSPB1, NFKBIA, CSRP1, SLC38A2, SURF4, SPCS3, YY1AP1, COBLL1, ZNF114, TYRO3, PDIA3, PRKCH, PSG2, FNDC3A, EIF2B2, OTUB2, ABTB2, PSG1, ZNF165, PSG3, SNX27, DNAJC3, CARS1, CGB1, SERP1, MOSPD1, RAP1B, MGAT1, BAIAP2, DEDD2, PRKCZ, TNFRSF1B, SP6, RAI14, ESRRG, ST3GAL1, MAOA, SLC2A1, MBD3, CPM, CDH5, PGF, PTGES, DNAJB9, ADM, MTUS1, RXYLT1, GCNT1, CYRIA, ATF3, HSD3B1, HMG20B, BTG1, CPEB4, SLC19A1, SLC3A2, SLC13A4, SLC38A9, MCFD2, SPATA13, EAF1, CD274, TRIB3, EHD1, GATA2, SGK1, TNFRSF21, CGB8, NUS1, CRIP2, SIAH1, RAB11FIP5, HSPB8, SESTD1, KRT18, CYP11A1, ALAS1, GOLGA7, SLC7A5, PLEKHF1, GADD45G, KRT23, SLC49A4, MFSD12, PHOSPHO1, SACK1G, SLC43A2, CMAS, HMOX1, TENT5A, OVOL1, TNS3, GALNT2, PSG6, PSG5, TGFBR2, TREML2, MUC15, SDF2L1, FURIN, SQSTM1, PLIN2, PPP1R15B, HOPX, FDX1, TVP23B, CBLB, ATP10D, LYN, PRKAG2, KLF10, TFAP2C, CGA, LYPD3, ERVV-2, ADCK2, SRPRB, LGALS16, AADAT, CYP19A1, MAFF, ASB2, CGB2, KIF21A, SDC1, RASA1, ADAMTS20, NEURL1, CEP85, DAP, NCOA3, SEC61A1, KATNBL1, PPP1CB, FHDC1, NECTIN3, RIPK2, EPB41L3, EPAS1, PHLDB3, TREM1, SLC40A1, MLLT1, PRR9, ATOSA, NRBF2, SDCBP, TRPV2, PSG4, BHLHE40, TGFBR3, PSG9, GRAMD2B, RDX, TMEM184B, ANXA1, HERPUD1, KHK, IER2, ITCH, HSPA5, CCR7, DEPDC1B, TRIM13, RHOBTB1, NR4A1, CRELD2, UAP1, ZNF750, MCAM, ST3GAL4, CGB7, TBX3, MGAT4A, ERVW-1, FOSB, CGB3, CHAC1, EPS8L1, CGB5, RCN1, SLC38A3, DAB2, GDF15, RYBP, ERVV-1, NUCB2, DEPP1, ZNF292, KCNN4, MAN1A2, MBNL2, STK40, RPS6KA5, ATP2B4, HPCAL1, FADS3, SRPRA

Column: 41467_2024_44969_MOESM9_ESM.xlsx-GeneSets-Unnamed_2
Genes (241): PARVA, GRB2, DDX60L, FLT4, FAM89A, TLN1, PXN, SLCO4A1, ITM2B, FHL2, GNAI1, CSF2RB, TPGS2, ADA, HAPLN3, PALLD, HINT1, STAT1, GLIPR1, UBE2L6, TAP1, ASCL2, SPARC, EFNA1, PHLDA2, ADAM12, SERPINB1, HLA-E, CDK17, HLA-G, IQGAP1, OSTF1, PLXDC2, PHACTR2, TET3, CAPN6, MORF4L2, S100A11, SH3PXD2B, PGM1, ERBB2, SEPTIN9, FOS, GPR78, SNAI1, STAT2, KDELR1, EDNRB, CA2, COL27A1, IFIT2, ASAP3, PXDC1, FN1, AKT1, SPON2, CCNE1, PPME1, HSPG2, DSP, TNFSF10, IFI35, IFIT1, ALDH1B1, C12orf75, WIPI1, MOB3A, FLNB, ITGA5, UBASH3B, MUC4, VASP, GSTA4, MFAP5, PPARG, IGFBP2, LMF2, PDIA5, FANCE, MYH9, IFI27, LEP, ACTN4, HSPA2, MGAT5, GM2A, SIDT2, PTPRF, ERO1A, FSTL3, SERPINB6, MVP, COL4A1, TPM2, GBP1, BZW2, APOL6, GPX8, IFIT3, PDLIM5, RALBP1, GPC1, DHRS3, CRISPLD1, TLE5, CALD1, ANGPT4, CORO1B, CTSL, SYT8, B2M, SEPTIN11, PLK2, TIMP2, GYS1, PLTP, CDKN1C, VAMP3, IL1R1, ABCG2, TCIRG1, ENG, LGALS3, AFAP1, TRIM21, KLF6, SLC16A3, SLC6A19, ADGRG6, LIPG, ARPC5, CALU, ADAM19, B3GNT7, QSOX1, LGALS1, NRIP1, COL4A2, CMKLR2, ADAM8, HEG1, GAA, CALR, KRT19, ACTR3, KRT7, ANXA4, DOCK5, DIO2, DBNL, ITGB1, LRP10, AFAP1L1, WIPF1, LVRN, PDIA4, DNM2, IFI6, TIMP1, FBLIM1, MXRA8, PYCR1, CKAP4, ASCC3, MX1, TAGLN2, C1QTNF6, TPM1, IDH2, CDK7, TYMP, MMP2, ACKR2, EIF2AK2, CD276, CMTM3, EPSTI1, FBLN1, IL2RB, FSTL1, NOS2, PECAM1, PLOD2, CSF1R, IL1RAP, BIN2, PLOD1, MACIR, ADAM28, TUBB6, ITGA1, ANTXR2, LIFR, TTYH3, SLC25A15, HTRA4, LRRC32, ASPSCR1, EPHA2, HLA-C, ARHGEF16, IGFBP3, HPGD, PADI1, CDC42SE2, MMP12, LY6E, ARID3A, COTL1, CSH2, SERPINB7, ISM2, ACTN1, NOTUM, NAV1, DEPDC7, CCR1, PPIB, SLC39A8, CSH1, FOSL2, ISG15, ARL6IP5, OAS2, PROCR, VGLL3, LIMA1, MAMDC2, PLXNB2, TFPI, LGALS3BP, KLHL5, FERMT2, IFIH1, WFS1, WNT10B, SLC35F5, ID3, HTRA1, TMSB10, PRSS8

Column: 41467_2024_44969_MOESM9_ESM.xlsx-GeneSets-Unnamed_3; 41467_2024_44969_MOESM9_ESM.xlsx-P_values-Ai_et_al
Genes (20): STC2, PSAT1, ATF5, JUND, SLC6A6, CCPG1, CD81, ID4, PMAIP1, CERS4, PLPP1, SAT1, AKAP12, TCEA1, APOE, DDIT4, ID1, EPCAM, ALPG, DDIT3

Column: 41467_2024_44969_MOESM9_ESM.xlsx-GeneSets-Unnamed_4
Genes (195): ADAMTSL3, DIRAS2, TRIM55, PRSS23, ADAMTS18, PRLR, EVA1A, CDH3, SESN3, GRIP1, KANK4, KCNK12, CLIC5, TRIML2, ADAMTS2, SCUBE3, RIMS2, KRT71, DLX5, SLC8A1, C6orf141, TBC1D1, SERPINB9, PERP, MET, NPC2, TMEM54, SECTM1, MANBA, ANKS1A, VTCN1, HEBP1, STOM, CDHR3, PPARG, TMCC3, RGS16, ELF3, KRT17, NFIL3, SMPX, TACSTD2, SRI, UPP1, VIT, PIK3C2G, PRSS12, PCDH11Y, WNT6, NECTIN4, RSPO1, ARL4C, KCNMA1, EYA1, CSF2RA, ARHGAP29, FREM2, GABRP, KRT8, KCNJ13, CCBE1, ZNRF2, CCDC3, TFAP2B, CLCN1, CDON, TGFBI, PAPPA2, CTSV, AFAP1L2, IGFBP7, SPINT2, CKMT2, ANXA3, GAB2, ANO9, SLC38A1, ERP27, CACNG4, RARRES2, SYT7, ABCB4, CDH1, CHN2, SLC35F2, SOX9, GATA3, SACK1B, GPC5, GFRA1, RNF43, SELENOM, VGLL1, TMBIM6, NTRK2, FAM110B, ANXA2, TCIM, GPRC5A, LIMCH1, FUT8, TPD52L1, ENPEP, DOK4, LMO1, PATJ, TOM1L2, FXYD3, GRHL1, HTR1E, KCNV1, CST6, ATP2B1, ELMOD1, CRH, EZR, LIN37, ATP1A4, P2RY2, TMEM79, PLD5, SOX7, TANC1, DLGAP4, ZNF836, GLB1, MUC3A, SLC15A1, C1orf105, SSUH2, EXPH5, TOX, MSX2, FHOD3, ZFP42, SPNS2, GAS1, PHACTR1, ANKRD63, SH3KBP1, MXRA5, WNT4, NKX2-3, DSC2, ACTC1, UNC5C, TMTC2, CCR3, ARHGAP8, TNFRSF19, CLIC3, TFAP2A, PSTPIP2, NKX2-6, GPRC5C, SLC1A6, MYCT1, MANEA, WT1, KIAA1217, MAGI3, C19orf33, LY6K, LHFPL6, SEMA3D, DLX2, CAMK1G, MYOF, RAP2C, LRRN1, PDLIM1, METTL24, HAPLN1, HFE, PRR15, UPK2, GUCY1A1, ISL1, HEY1, FZD6, DLX1, GPR37, AMER2, TNFAIP8, ERRFI1, TLX3, DACT1, CALB2, SEMA3C, IGFBP5, CTHRC1, P2RY6, CREG1, CCDC6, CLDN6

Column: 41467_2024_44969_MOESM9_ESM.xlsx-GeneSets-Unnamed_10
Genes (27): VASP, PDLIM5, CDC42SE2, PARVA, IGFBP2, PPIB, CDK17, ARID3A, DBNL, ACTN4, ARPC5, GSTA4, PGM1, CSF1R, SLC35F5, VAMP3, HINT1, ANTXR2, ADAM28, ACTR3, PXDC1, FBLIM1, CMKLR2, CA2, SNAI1, ASCC3, GNAI1

Column: 41467_2024_44969_MOESM9_ESM.xlsx-P_values-Xiang_et_al
Genes (456): DNAJC3, MPZL1, OVOL1, KIF21A, ADGRG6, HLA-G, WFS1, EPHA2, S100A11, WIPI1, FANCE, PPP1R15B, ATOSA, AFAP1L1, SLC40A1, ERVV-2, YY1AP1, SDCBP, PDIA4, HTRA1, GOLGA7, ADAM8, AFAP1, CMAS, IVNS1ABP, PSG6, NRP1, ALDH1B1, ATP10D, CGB8, EIF2B2, SERPINB1, CCR7, DEPDC1B, FERMT2, PPP1CB, LGALS16, CORO1B, SLC38A3, PECAM1, NCOA3, AKT1, ISG15, HTRA4, TYMP, TLE5, ADAMTS20, SDC1, TENT5A, ZNF114, FSTL3, LRP10, TPM2, TREML2, CALU, PLTP, CGB2, TGFBR3, ARL6IP5, TGFBR2, MACIR, TMEM184B, GLIPR1, GCNT1, SLC16A3, SERP1, TYRO3, ALAS1, IDH2, PDIA3, EAF1, PXN, DEDD2, ANGPT4, ERBB2, ATF3, SLC43A2, DNM2, EHD1, GM2A, ADAM19, TBX3, PSG9, CEP85, SLC6A19, MVP, MCFD2, SGK1, CPEB4, SPARC, ANXA4, C1QTNF6, RCN1, DNAJB9, ERO1A, PRKAG2, HIF1A, ADAMTS1, DEPDC7, HEG1, NR4A1, PLOD2, KLHL5, BZW2, ACTN1, SQSTM1, TRIB3, IFIT3, ATP2B4, UBE2L6, FDX1, MGAT1, MOSPD1, CDK7, PROCR, SIAH1, TACC1, S1PR2, CRISPLD1, FLNB, FAM89A, SLC29A1, SKP2, GRB2, AIF1L, DAP, SH3PXD2B, ESRRG, SLC39A8, OTUB2, TRIM21, TAGLN2, GPX8, HPCAL1, HSPA5, BAIAP2, CGB1, DCAF12, B2M, LYPD3, SEC61A1, PADI1, NET1, ECM1, CMTM3, NR6A1, SLC38A9, IGFBP3, CSH2, LCP1, ASB2, NFKBIA, MTUS1, FOSB, GRAMD2A, ENG, RAI14, KYNU, IL1RAP, SERPINB7, CBLB, MBNL2, MLLT1, NRIP1, ST3GAL1, MMP12, TLN1, ASPSCR1, COL27A1, TET3, CTSC, RAP1B, NOTUM, IL2RB, ITM2B, SPCS3, UBASH3B, ERVMER34-1, RIPOR2, PSG2, QSOX1, LGALS1, MCAM, TIMP2, MX1, SLC49A4, REEP1, KATNBL1, MGAT5, PRSS8, VGLL3, TCIRG1, IFIT2, MGAT4A, HSPG2, PRKCH, DAB2, RASA1, EPS8L1, OAS2, BHLHE40, IFIH1, IFIT1, FLT4, NUCB2, STS, KRT7, PLXDC2, LIFR, KHK, CD274, DOCK5, PHOSPHO1, LRRC32, SURF4, NEURL1, ABCG2, IL1R1, IFI6, PRKCZ, CSRP1, GRAMD2B, EPSTI1, GBP1, SIDT2, SLC25A15, FADS3, CGB5, MFSD12, HMOX1, KLF10, LGALS3BP, STK40, STAT1, RYBP, PAPOLA, SLC16A1, SYT8, TNFRSF21, ZNF165, OSTF1, ACKR2, PLXNB2, NRBF2, GAA, GALNT2, RDX, EPAS1, NOS2, TFAP2C, CGB3, RAB9A, MYH9, ASAP3, ZNF750, ADCK2, FN1, CD276, PSG1, CTSL, ADAM12, AADAT, TNS3, MMP2, LMF2, MAOA, SEPTIN11, MOB3A, MUC4, FOS, CKAP4, CGB7, WIPF1, TIMP1, CGA, CYP11A1, VSIR, RXYLT1, SLC7A5, KRT23, SP6, SLC13A4, TNFRSF1B, HMG20B, GYS1, MAFF, BTG1, GADD45G, DIO2, ST3GAL4, PPME1, RHOBTB1, PDIA5, KDELR1, FSTL1, SEPTIN9, DEPP1, DSP, MAMDC2, CYRIA, LMAN1, STAT2, CTNNB1, PLOD1, LYN, LY6E, ID3, CRIP2, PTGES, LIMA1, TRPV2, UBAP1, GATA2, MAGED1, PDLIM2, TAP1, KLF6, MORF4L2, HSPB1, SDF2L1, KIAA0040, EPB41L3, HLA-E, CPM, LEP, ITGA1, SPON2, RALBP1, TPM1, ABTB2, FBLN1, PEG10, KCNN4, EFNA1, FHL2, LIPG, IQGAP1, PLEKHF1, COL4A1, SLC38A2, RPS6KA5, GPR78, MED12L, CSH1, CHAC1, PALLD, HOPX, SLC2A3, TRIM13, ADA, CCNE1, RAB11FIP5, NECTIN3, KRT19, EIF2AK2, ADM, EDNRB, TMSB10, CCR1, HLA-C, PSG3, FOSL2, CSF2RB, WNT10B, HSD3B1, SACK1G, HSPA2, FHDC1, KRT18, PTPRF, MFAP5, TNFSF10, ANXA1, PRR9, TFPI, PSG5, TREM1, MAN1A2, ZNF292, ERVV-1, CCND3, IFI27, PHLDB3, CDKN1C, PHACTR2, SLC19A1, UAP1, SESTD1, TPGS2, DLX6, SPATA13, ERVFRD-1, TVP23B, GJA5, NUS1, SERPINB6, FNDC3A, PHLDA2, COL4A2, ASCL2, HSPB8, GREM2, SLCO4A1, LVRN, ISM2, SRPRA, MBD3, ITGA5, B3GNT7, ERVW-1, COTL1, GPC1, NAV1, PLIN2, TTYH3, PGF, IFI35, PSG4, RP2, CYP19A1, SRPRB, BIN2, TUBB6, CCKBR, DHRS3, MXRA8, SNX27, HPGD, CRELD2, PYCR1, ITGB1, GDF15, PPARG, KRT80, PLK2, DDX60L, COBLL1, HERPUD1, CALD1, CALR, ITCH, SLC3A2, APOL6, C12orf75, CAPN6, IER2, ARHGEF16, CDH5, CARS1, MUC15, RIPK2, HAPLN3, LGALS3, SELENOS, SLC2A1, FURIN

Column: 41467_2024_44969_MOESM9_ESM.xlsx-P_values-Tyser_et_al
Genes (300): TRIML2, SLC19A2, NKX2-6, CDH7, ADAMTS18, CDH11, SMPX, CPZ, GUCY1A1, ERICH5, SHTN1, ENTPD4, CTTNBP2, PPM1H, SLC15A1, SSUH2, LHFPL6, LIN37, PERP, RUBCNL, RSPO1, MET, CREG1, ANXA2, METTL24, SH2D4A, LRATD2, SMTNL2, SLC8A1, CDC50B, PDE1C, GPRC5A, C19orf33, SOX7, SULF1, ISL1, CSF2RA, MANBA, ANO9, DLX3, HTR1E, IGFBP5, SYBU, GSTO1, OLFML2B, VIT, SESN3, ATP2B1, SLC1A6, KRT71, ADAMTSL3, RHOBTB3, HEY1, HAPLN1, DLGAP4, SLC38A11, SOX9, AFAP1L2, PHACTR1, ABCB4, NECTIN4, PRKD1, RNF43, ZNF350, GLB1, DIRAS2, NFIL3, IGFBP7, P2RY2, EYA1, SPINT2, FXYD3, ZFP42, TOM1L2, VGLL1, PLD5, MSX2, C1orf105, GFRA1, KCNMA1, PCDH11Y, LY6K, ANKRD63, DLX1, KCNJ13, NPC2, MOB3B, WNT6, CAMK1G, ATP2C2, ARHGAP8, RAB25, SCUBE3, ZNRF2, DOK4, CST6, KALRN, RARRES2, TGFBI, ERP27, CDHR3, LIMCH1, TANC1, LNX1, FUT8, MYOF, MAD2L2, KANK4, PATJ, GAB2, EZR, FHOD3, SELENOM, P2RY6, CDON, SLC2A11, DNAH11, TFAP2A, SPNS2, KHDRBS3, CKMT2, ARHGAP18, TMEM191B, HFE, NKX2-3, CALB2, ERRFI1, EVA1A, KRT81, DGCR6, SECTM1, MAGI3, TPD52L1, PPARG, RABGAP1, SEMA3D, RBPMS, HEBP1, CD55, VSTM5, TMEM79, LRRC3B, LMO1, MYCT1, DBNDD1, WT1, FGFR3, TMEM171, CCBE1, COX4I2, DNAJC6, TRIM55, TNFRSF19, TCIM, ZMAT4, SEMA3C, FAM110B, SRI, ARL4C, PDLIM1, ABCA7, KCNV1, ANXA9, OLFML3, CCDC6, TNFAIP8, GABRB1, KIAA1217, ATP1A4, SLC7A3, AP1M2, STOM, SYDE2, DDIT4L, EFNB2, SLC2A14, TDRP, PAPPA2, WNT4, UNC5C, FZD6, GABRP, CCR3, KCNK12, C6orf141, MXRA5, LYPD1, PLB1, TACSTD2, CTSV, KRT8, CTHRC1, WNT2, PRSS23, CLDN6, RAP2C, ID2, PRR15, SPHK1, ANKS1A, OSBPL9, SH3KBP1, FOXJ2, UGP2, TMBIM6, FAT3, TCERG1L, PSTPIP2, CA3, PRLR, TMTC2, TFAP2B, MYF6, ATP8B1, UPK3B, ENPEP, ZNF836, KRT17, GRHL2, PRSS12, DLX2, GATA3, CLCN1, SACK1B, DBNDD2, SMARCA2, PKP1, CHN2, VTCN1, ANXA3, EXPH5, SLC38A1, TBC1D1, CCDC3, CDH3, GRIP1, LAMC1, RIMS2, SGPP1, RASGEF1B, SCN9A, ARHGAP29, GPR37, CLIC5, KRT72, GPR85, MANEA, SLC7A2, SERPINB9, ADAMTS2, ELMOD1, GRHL1, TSPAN1, CACNG4, RGS16, GPRC5C, RYR2, UPP1, C8orf58, MUC3A, NOG, CCDC186, NPFFR2, ELF3, CRH, DLX5, BAMBI, LRRN1, NTRK2, SLC35F2, MEIS1, L1TD1, PROM2, AMER2, TMCC3, SYT7, CLDN4, FREM2, CD24, THRB, BNIPL, ACTC1, DACT1, TOX, CDH1, PIK3C2G, CLIC3, TMC5, PAXX, UPK2, GAS1, TMEM54, GABRA4, TLX3, TCF7L1, STAP2, FAM184A, GPC5, DSC2, NPPB

Column: 41467_2024_44969_MOESM11_ESM.xlsx-Figure_2c-Figure_2c
Genes (10): ZIC2, DPPA3, KLF17, KLF4, SUSD2, SOX2, TFCP2L1, KLF5, ALPG, NANOG
